Paper: PMC5835912
Source: Rummagene, which extracts columns of genes from supplementary tables. Genes are given as human symbols even where the study used another organism, and not in the table's order.

Column: ol-15-04-4926.nxml--Symbol
Caption: present study were YAP1, TAZ, TEAD1, TEAD2, TEAD3, TEAD4, MST1, MST2, LATS1 and LATS2 (**Table II**)  Hippo pathway genes in colon adenocarcinomaYAP1TAZTEAD1TEAD2TEAD3TEAD4MST1MST2LATS1LATS2
Genes (9): LATS1, LATS2, MST1, STK3, TEAD1, TEAD2, TEAD3, TEAD4, YAP1
